Paper: PMC4641711
Source: Rummagene, which extracts columns of genes from supplementary tables. Genes are given as human symbols even where the study used another organism, and not in the table's order.

Column: pone.0142327.s005.xlsx-PRall9_LNCAP-Unnamed_12; pone.0142327.s005.xlsx-PRall9_LNCAP-Unnamed_14
Caption: Mate pair sequencing data.(XLSX)  Click here for additional data file
Genes (228): MRPS10, SENP3, TENM4, NEURL4, FOXN3, PCDH11Y, NAALADL2, CRLF2, EFHC1, GABPB2, CYP11A1, HDAC2, SLC38A9, NRXN1, CLSTN1, MGAT4C, PIK3CD, TRAPPC5, MECOM, SLC15A5, SLC27A6, ANKRD45, PARP12, DDAH1, SLC52A2, LAMA2, SAXO1, REG1B, NXPH1, NCOR1, UNC13B, SYNE1, ADAMTSL1, OSBPL5, KAZN, GTPBP10, ULK2, DNAH8, AKAP13, NDEL1, VWA8, FSIP2, DOK5, SLC2A13, ELP2, GUCA1B, ADAMTS16, SPATA6, TRPM4, TBC1D4, SPDYE6, TINAG, MIMS1, ABCG2, STPG2, TSPAN3, ENTPD1, FHIT, MAP2K5, DGKB, TNFRSF8, OXNAD1, BTRC, SPIRE1, AP3S2, DEFB131A, DCDC2C, SOD2, DIAPH2, APOA4, POLR2J2, R3HCC1L, SQSTM1, RERE, PROKR2, PTPRM, HPR, CTNNA3, DOCK3, SNX14, PTPRD, GLB1L3, TBC1D5, TLR2, C18orf32, BUD31, AMHR2, SUGCT, RPSA2, FAM117B, PPFIA3, SUFU, CASZ1, PRPF39, DYDC1, TNS3, BMPR2, GXYLT1, CYP2C18, RPS21, CPT1C, HPCAL1, MIPOL1, PRKN, FRA10AC1, ZNF701, STAB2, MTRF1, GTF2I, CTNNA2, AGAP1, TNFSF12, KCNJ12, AAK1, ANKRD30BL, AFMID, OOEP, LIPA, DNAI1, ZNF99, IFT140, SLC24A2, ANKS1B, GRID2, SLC16A10, REST, SLC6A11, MARK1, WWOX, YBX2, KRTAP5-11, DBF4B, STXBP2, SNX9, HOMER2, NFU1, MPP2, HK2, ITGB3BP, EDA, CNTN1, NCAM2, KHDRBS2, ACAP1, PRKD1, MEI4, RPL10, PLEC, ADAM11, VPS13D, CCSER1, PSPH, CYP2C19, RNGTT, CCSER2, FBXL6, DIP2C, FAM185A, HMGCR, GJA3, IMPG1, WDR70, IL1RAPL1, FBXO5, PARP11, SPATC1, CDH26, DAP3, C8orf34, SENP6, ERGIC3, UNC5C, RRP1, PDE6C, MTMR12, TXNRD1, STARD13, PRKCA, LTBP1, PEX5, GREB1, TBC1D12, DISP1, PDE4D, ITPKC, LRP2, PBRM1, PITRM1, MACROD2, MTUS2, PPP3CA, MGST2, KHDC3L, NME8, LYPLA1, BAGE4, DSTYK, MCTP2, SLC27A4, CTNND2, SDK1, EVC2, LINGO2, BPTF, GPHN, ITSN1, FOXK1, C2CD3, PCP4, PARK7, PARD3B, CEP192, NLGN1, KATNIP, CCDC43, UBE2W, CSF2RA, TNFSF12-TNFSF13, TANGO6, MSH2, CNTNAP2, BCL3, ACOT9, TOP2A, BTNL8, CH25H, ANAPC5, STARD8

Column: pone.0142327.s005.xlsx-PRall9_LNCAP-Unnamed_33
Caption: Mate pair sequencing data.(XLSX)  Click here for additional data file
Genes (8): CRLF2, GPHN, FHIT, PBRM1, RPL10, SUFU, BCL3, MSH2

Column: pone.0142327.s005.xlsx-chrom_25_and_higher-Unnamed_12; pone.0142327.s005.xlsx-chrom_25_and_higher-Unnamed_14
Caption: Mate pair sequencing data.(XLSX)  Click here for additional data file
Genes (265): COG5, TENM2, NDST1, HLA-DQA1, RBMS2, MISO1, PKIB, FEZ1, PHF3, PEBP4, FRG2, BCO1, RNF111, PRDM11, FAM178B, PAPPA2, KRTAP9-7, PRSS16, NBPF1, PKLR, ARF3, MCTP1, RIMBP2, CFAP92, ITPR2, ARHGEF28, PRKCH, PTPRN2, TEN1, EPHX1, PPA2, NXT1, HIVEP3, CDC50B, SCAPER, LVRN, MAP2K2, POLG, DOCK8, FRG2C, KANSL1, ANKRD36, SLC7A10, GOLGA7, CSNK1G3, RAB7B, ENDOD1, SLC37A3, SIPA1L2, NCOA5, SUPT3H, GOLGB1, MTOR, P4HA3, DNAH11, NOL4L, STIM1, CDH12, CDH23, DPP6, ZNF423, NEGR1, HLA-DRB5, TNS3, CC2D1B, ATAD2B, MXRA7, SVIL, GSR, CTNNBL1, NTN4, MTERF3, GGTLC1, FAM222A, RBM45, TEDC1, GTF2I, OR8J1, RAB3C, MEIOB, RASSF4, CALN1, RASAL2, PIP5K1B, SCCPDH, ANO10, SHROOM3, REC114, SLC35F3, GNB1, NCF4, CR1, CD200R1, TRIM62, CD48, ATL1, OR51E1, CAST, FANK1, FRG2B, CENPN, ANKAR, DRD4, MAP2K3, PFKP, GTPBP6, UST, ARHGEF3, MED16, MRNIP, EIF2AK3, LAP3, SETBP1, CFAP70, DLGAP4, QSER1, HLA-DRB1, RAPGEF6, ENTREP2, PPP1R16A, ORC1, PARP10, BAGE4, BUB1, TTC34, TMEM196, TMEM50B, NAV1, DOCK2, DNAH7, ZNF717, PIK3R3, ANXA6, FYN, TMPRSS9, ZPLD1, ANKRD30BL, CNTNAP5, CEP350, TMEM114, GMNN, SUCLG1, ZKSCAN3, EVI5, SLC22A7, PCDH7, ICAM2, TPTE, CDKAL1, NRXN1, GRM2, DLGAP2, ACSL6, AGBL4, ZNF35, CATSPERB, PRUNE2, BICC1, CTBP2, KYNU, IQCB1, GALNTL5, GPR158, TIAM1, SLC6A4, LPP, IQCJ-SCHIP1, HELLS, RHOBTB2, PLCB4, FCMR, BCAS4, TMEM18, ZNF487, ACOT12, LIMD1, MOB2, TNRC6A, GRK5, KRT33A, NF1, FNDC7, KCNK10, LINGO2, CERS4, CDC42BPB, PRPSAP2, PRKG1, CSNK2A1, COL23A1, CACNA1A, PHACTR3, NUP210L, ACBD6, SNTG1, TLN2, VWF, SEMA6D, SH3PXD2B, RYR3, CFAP144, SYT2, WWOX, RAB11FIP3, RNF212B, GAPVD1, EIPR1, EFCAB6, SNX18, LMLN, MICAL3, HLA-DQB1, EFNA5, CUX1, KCNQ2, STARD13, GAS2L3, SCNN1B, IL17RD, PREX2, PIK3C2G, KIF26B, ELAVL4, UBXN6, TACR1, PAM, KMT2C, DLGAP1, AP4E1, AMFR, ACTL8, SDE2, IL12RB2, ADAMTSL3, PCSK5, MLLT10, NAV2, CDH13, GFOD1, APOBEC3A_B, OR7E24, SOX5, SNTG2, EVPLL, SCRT2, FAM110B, CFAP46, SULF2, AKAP8L, STC2, CD36, ERICH5, RPH3AL, PNPLA7, RABGAP1L, CACNB2, FAM171A1, OR8U8, KCNIP1, KIF2C, KSR2, MECR, RBMS3, ABLIM3, GPI

Column: pone.0142327.s005.xlsx-chrom_25_and_higher-Unnamed_33
Caption: Mate pair sequencing data.(XLSX)  Click here for additional data file
Genes (5): NF1, SETBP1, LPP, MAP2K2, MLLT10
